Paper: PMC7782501
Source: Rummagene, which extracts columns of genes from supplementary tables. Genes are given as human symbols even where the study used another organism, and not in the table's order.

Column: 41416_2020_1174_MOESM1_ESM.doc-3-Kinase
Caption: ESR**1**  Supplementary Information
Genes (69): ABL1, ATM, ATR, AURKB, BMP2K, BMPR2, BRD4, CAMK2B, CAMK2D, CASK, CDC42BPB, CDK1, CDK11B, CDK2, CDK3, CDK4, CDK5, CDK7, CDK9, CLK2, CSNK1A1, CSNK1G1, CSNK2A2, DYRK1A, EIF2AK3, EIF2AK4, EPHB3, EPHB4, HSPB8, IGF1R, IKBKB, INSR, JAK1, LIMK2, MAP2K1, MAP2K3, MAP3K3, MAP3K4, MAP4K2, MAP4K3, MAP4K4, MAPK1, MAPK3, MAPK4, MAPK6, MST1R, PDPK1, PIK3R4, PKMYT1, PKN2, PLK1, PRKACA, PRKCH, PTK6, RET, ROR2, RPS6KA2, RPS6KA3, RPS6KA5, SIK3, STK3, STK4, SYK, TAOK3, TESK1, TRRAP, TYK2, ULK3, VRK2
